Paper: PMC7886780
Gene lists read by software from the paper's tables and supplementary files (Rummagene). Names were converted to human gene symbols, whatever the organism studied; row order is not kept.

Column: ijn-16-1127.nxml--Formulation_ID
Caption: into a 10% w/v mannitol solution. The nanomedicines were lyophilized using freeze-drying for storage. **Table 1**  Particle Size, Polydispersity Index (PDI) and Encapsulation Efficiency (EE) of 6-MPNs Prepared with Various FormulationsF1F2F3F4F5F6F7
Genes (5): ATP5PF, F5, F7, F2, F3
